Paper: PMC5731343
Gene lists read by software from the paper's tables and supplementary files (Rummagene). Names were converted to human gene symbols, whatever the organism studied; row order is not kept.

Column: peerj-05-4143-s002.docx-0-Gene
Caption: metazoans (Breen et al., 2012; Klink & Bazykin, 2017). These two datasets strongly overlap (**Table S1**)  Supplementary tables  Click here for additional data file
Genes (5): MT-CYB, MT-CO3, MT-ATP6, MT-CO1, MT-CO2

Column: peerj-05-4143-s002.docx-1-Gene; peerj-05-4143-s002.docx-2-Gene; peerj-05-4143-s002.docx-3-Gene
Caption: metazoans (Breen et al., 2012; Klink & Bazykin, 2017). These two datasets strongly overlap (**Table S1**)  Supplementary tables  Click here for additional data file
Genes (12): MT-ND3, MT-ND2, MT-ND4, MT-CYB, MT-ND6, MT-CO2, MT-ND4L, MT-ND1, MT-CO3, MT-CO1, MT-ND5, MT-ATP6
